Source: Rummagene, which extracts columns of genes from supplementary tables. Genes are given as human symbols even where the study used another organism, and not in the table's order.

Genes (125): AHNAK, APCDD1, ARHGAP1, ARHGAP12, ARID4A, ARID4B, ATAD2, ATG16L1, B3GALT2, BAMBI, BRMS1L, BTG3, CD69, CDC37L1, CENPQ, CEP97, CFL2, CHD9, CHRM2, CORO2B, CROT, CRYBG3, DERL2, DUSP2, DYNC1LI2, E2F5, ELK3, ENPP5, EPHA4, EZH1, F3, FBXO21, FBXO48, FGD4, FGD5, FJX1, FRMD6, GNB5, GPR6, HAS2, HBP1, HECTD2, JAK1, JPT1, KLHL2, LHX6, LHX8, LIMA1, LRCH1, MAP3K2, MAP3K5, MAPRE3, MASTL, MCL1, MED12L, MINK1, MKNK2, MKRN1, MYNN, NIBAN1, NKIRAS1, NPAS2, NR4A3, NTN4, PBX3, PCDHA1, PCDHA11, PCDHA12, PCDHA13, PCDHA2, PCDHA3, PCDHA4, PCDHA5, PCDHA6, PCDHA7, PCDHAC1, PCDHAC2, PKD2, PLEKHA3, PLSCR4, PPP3R1, PPP6C, PRR16, PRRG1, PTPDC1, PTPN4, RAB11FIP5, RAP2C, RASL11B, RBBP7, RBL2, REEP3, RGMB, RHOC, RNF128, RNF2, SACS, SALL1, SAR1B, SCN1A, SEMA7A, SLAIN2, SMOC1, SNX16, SSX2IP, TAOK3, TBC1D20, TGFBR2, TNFRSF21, TOPORS, TRIM36, TRIP10, TSG101, TXNIP, UEVLD, UNK, USP24, VLDLR, WDR37, ZBTB4, ZBTB9, ZFYVE9, ZNF367, ZNF800, ZNFX1
Column: KAUP_A_1781368_SM0962.doc-1-MicroRNA
Caption: Supplemental Material  Click here for additional data file

Paper: PMC8354606
